Paper: PMC4865831
Gene lists read by software from the paper's tables and supplementary files (Rummagene). Names were converted to human gene symbols, whatever the organism studied; row order is not kept.

Column: srep25853.nxml--SNP_x_Age_interaction_D_yr
Caption: the onset age for SNPs A and B to coincide. However, as summarised in **Table 4**  Summary of findings–TOXCHD7BICC1ZIC2BMP4SIX6PRSS56DLX1LAMA2CD55CHRNGCACNA1DKCNMA1KCNQ5A2BP1ZBTB38LOC100506035ZMAT4SHISA6RORBCYP26A1GJD2
Genes (16): CHD7 CD55 GJD2 LAMA2 CACNA1D RBFOX1 RORB ZIC2 KCNQ5 CHRNG TOX KCNMA1 SHISA6 CYP26A1 PRSS56 BMP4

Column: srep25853.nxml--Gene
Genes (21): PRSS56 KCNMA1 SHISA6 CACNA1D TOX CD55 ZIC2 LAMA2 ZBTB38 DLX1 CHD7 RORB SIX6 CHRNG BICC1 RBFOX1 KCNQ5 BMP4 ZMAT4 CYP26A1 GJD2
